Paper: PMC10912267 (part 1 of 2)
Source: Rummagene, which extracts columns of genes from supplementary tables. Genes are given as human symbols even where the study used another organism, and not in the table's order.

Column: 41523_2024_624_MOESM3_ESM.xlsx-CRISPR_-_DNA_assay-Unnamed_3
Genes (482): PGK1, DCAF16, SASS6, NAXE, SMC5, ZNF511, PGS1, POP4, OXCT1, PCBP1, TAFA2, TMEM39A, SOD1, THRSP, CCNO, GPI, NOL9, SYNGR2, CEP295, CD72, CSTF1, PRR22, SPMAP2L, VAV1, SAFB2, SIPA1, SFXN3, RIOK3, TPGS1, JUND, HPS6, EBAG9, PTDSS1, PHYH, HAPSTR1, FAM53C, SNPH, PPA2, NHSL3, LTBP3, CENPA, GSTP1, EMP3, SLC16A3, CCDC175, ACACB, MRGPRD, RNF214, RBL1, SPMIP5, RMP64, DIMT1, RNMT, TM9SF4, RFWD3, CBX3, RDH5, UBE3D, FNTA, SRC, TEP1, METTL1, C12orf57, BBS1, USP16, HSD17B12, NMD3, WDR89, CHMP4C, BCAP31, DHPS, ZNF622, RET, TRMT112, LBHD1, RNASEH2C, NEUROG2, NOP56, DNAJC24, RFXAP, ARF4, LAGE3, RPN2, BRMS1L, RPL36A, NOL6, LAMTOR4, DAGLB, CLCF1, OGFOD2, RACK1, PSPC1, CEP85L, SPATA31F1, CDH2, PYROXD1, RTCB, TUBD1, RASL11A, RBBP4, TSEN54, PIDD1, PELP1, IPO9, GDI2, CDAN1, HSPBAP1, PSMG2, POP5, BOP1, DKKL1, CALR, THAP8, EEFSEC, YIPF2, CST9, MIER2, NSMCE2, MOCS3, TEKTIP1, PTPRK, PPP1R17, LGALS3BP, ACADVL, HEMK2, TEDC2, RPE, VPS51, MAP4K2, PGD, STN1, DNAAF10, PLK4, NPFFR1, RPL8, COL25A1, FGF2, RBL2, LMNB2, MAU2, CASP2, BRIP1, ZNF23, OVOL1, ACSF2, SCYL1, URM1, HEATR1, SLC25A42, SSC4D, RIGI, NEK3, TKT, ARK2C, GSTA1, CLMP, AKAP5, TLX1, TIMM29, TMT1B, CINP, UPK3B, HPSE2, PHACTR4, AMDHD2, ZNF699, CASS4, FAU, CCS, DDX21, CNOT1, C4orf46, TTI2, GADD45B, NLE1, DAD1, FOXC1, REX1BD, PRMT1, TMEM161B, RBBP5, CASKIN2, FST, HDHD2, SNRNP40, NAA20, DDX27, NSUN3, PPM1H, N4BP2L2, IMP3, MIDN, USP7, NUSAP1, THG1L, PRMT5, UTP4, HCN1, WNT2B, NDC1, PPAN, MBD3L1, SLC43A1, RNASEH2A, PTBP1, RAC3, TMED6, PPP1R16B, NR2C2AP, RAB30, TUBB, CDK2AP2, SLC25A45, EIF4EBP2, GAPDH, WDR4, POLR3H, MRE11, CSNK1A1L, CYB5B, BORCS8, TBCB, KRR1, DDC, PWP2, CC2D1A, SPRING1, NIP7, CCNF, TRMT6, TYK2, SPATA31G1, METAP2, SEPHS1, TBL3, SLC71A1, NIFK, WDR18, GAR1, TJP3, ANKRD16, CDK4, KLHDC3, RPL31, STAT2, CELF5, DCAF8L2, TMEM25, TTC4, HMGA2, SLC6A8, TLE2, PKM, BSCL2, DOHH, USP10, TRA2B, LAS1L, CCND1, RTRAF, CMPK1, SCD, MTMR11, SPIN1, LANCL1, GSAP, RPIA, PPA1, SEMA3A, TAF1D, MAX, NUDT22, LPAR6, DSEL, CDKN2D, LRRC40, ARMC7, SIX2, ICMT, MICAL1, SLC7A6, NHP2, ADIG, CCDC28B, PSMG1, GRWD1, CCNH, POP7, TES, ANKRD26, PTPMT1, IFIT3, DDX51, RRAS, RPL34, GALNT17, STIL, CDC42BPG, AP5B1, RRS1, POMGNT2, IRF9, OGFOD1, TEDC1, PPP1CC, KXD1, ACTR1A, FOSL1, GNA11, MCM3, KCNK13, CDK6, FBXL12, TMEM209, ARL6, DPH5, DNASE2, AKAP11, PRDM13, NSMCE1, IZUMO4, FAM186A, DOLK, GIPC3, AFG2B, NAA25, HSPA14, C6orf141, FOXA2, LGALS12, CCND3, PELI3, URB2, EOMES, HLA-F, EIF2A, SYCE2, ADAT2, RRAGA, DSE, MGAT5, AFG2A, TAF6, RCL1, AIRIM, HSCB, ALG13, TCF3, TRMT61A, KLHL26, SYNCRIP, VPS45, WDR74, TAF1C, ZMYND8, C1QTNF12, MID1IP1, OIP5, SAFB, OLFM2, DCK, TBX3, YWHAQ, TMEM115, PABIR1, XKR7, LUZP1, ANKRD61, IGHMBP2, AK6, TIMM17A, PARP9, CHD1, UBXN11, GRAMD1B, SLCO2B1, TSR1, EIF3K, NOC4L, PACSIN1, TIMM50, FNTB, RFXANK, LRFN5, RAB18, CCDC85B, ALG2, ZCCHC14, H3C6, ABHD11, CTSA, NAF1, ENO1, CSTL1, OCEL1, CEP63, DHX33, PTPRU, WRAP53, DARS1, C19orf53, MYC, NAALADL1, PRKD3, CNIH2, MVK, PDE4C, ZPR1, LAMTOR2, DNAJC22, SSBP4, ADGRE5, PELO, ROMO1, ASIP, SMG9, ELK3, EML6, TSLIG3B, DNAJC9, SREBF1, CDS2, PPM1D, ILF3, CEP97, POFUT1, WDR75, DPP3, BTBD2, BAAT, CHORDC1, CPSF1, UBE2D3, RPP40, ATPSCKMT, PSMG4, AAR2, ATG2A, EIF6, EDRF1, MROH6, CHRNA7, FTSJ3, TYW1, SRPK1, HOMER3, SYCP3, TIMM10, CPSF4, CRADD, EEF2, PTP4A2, TMA16, SRSF2, MCCC2, PNKP, ZWINT, RBM23, STMN3, SNCG, TUBE1, ITGA1, SLC2A9, CALM3, TBL2, CBARP, ZSWIM3, DUS1L, KISS1R, WDR77, OSGEP, PSMG3, UCHL3, TSEN34, KTI12, DDX56, SIPA1L1, EXOSC6, DRAM1, MIA, AAMP, POLR1G

Column: 41523_2024_624_MOESM3_ESM.xlsx-CRISPR_-_DNA_assay-Unnamed_9
Genes (518): PPARGC1B, TSG101, PARP16, SLC25A46, CYFIP1, ELOC, PLS3, HOXC13, NDUFB3, PSMD11, PLRG1, GPR27, TOR1AIP2, RIF1, CARF, UBE3A, SPTBN5, NAV1, ME2, ZNF697, FSTL5, SLC6A13, UBAP1, CDC6, CHD4, SF3A1, ZNF10, GPR155, SNRNP70, CRCT1, RBBP6, P2RX4, DNAH14, LILRA4, AQR, SRRM1, USP18, SF3B2, LELP1, CD8B, STX5, RAD18, KRTAP10-2, KRT19, ENDOG, BTBD9, SMR3B, CDK12, SLU7, KCNJ9, PPP1R42, USP34, PPIL4, FXYD3, CYP11A1, CLSPN, KRTAP4-2, APH1A, OXTR, NUF2, ARSH, MAP3K2, INTS5, MACF1, ANKRD44, TUBGCP4, CCT7, LRP6, CELSR2, RNPC3, POLR3F, BPHL, FOSL2, THOC5, OSBP, EGR3, GBF1, SMO, SLC25A36, SMU1, ANG, MIEF1, SEC16A, GTF2E2, GREB1, SNU13, TCAIM, ANAPC1, PAPLN, DISP3, PDCD7, NSRP1, HNRNPC, KIF4A, MCM10, GPR132, FAM178B, TRAPPC5, RTP4, OSBPL5, SOWAHC, GUCY2F, DGKE, ISY1, FAM219B, EFTUD2, GMNC, THBS4, MALT1, RANGAP1, CSNK1A1, CCT2, PSMC1, IFT25, ADAM11, GTF2F1, KANSL1, GRN, GUCA2B, ACO2, WNT9B, APOD, DYRK1A, ABCE1, RAD23B, PI16, DBN1, VPS28, INS, SFSWAP, INTS2, CHRNA1, OPA1, KIFC1, SLC7A14, ACADL, IQCF6, ZNF668, YTHDC1, KAT2A, LIPH, ZP4, SART1, TSPAN32, PSMA4, INCENP, MED18, WDFY3, SLC4A10, PGRMC1, CES4A, GFOD1, NLGN3, LGI4, INHBB, DSN1, TANGO6, WTAP, RFPL4B, KLF15, MUC21, MYO1H, AHI1, TRAPPC3, KIN, MED21, ARPC3, PHAX, CD300LD, SYT17, PAK3, ITGA10, SRP54, CHAF1A, KCNG3, PML, MIGA1, RILP, SOX17, EGR2, IL36RN, GINS4, CLDN23, BRCC3, FAM32A, TLX3, CENPT, KRTAP29-1, CTNNBIP1, NPLOC4, RAB1A, LCE5A, PLA2G4F, RGPD4, PEAK1, USH2A, FNDC3B, GPATCH8, TICRR, CSPG4, SPINK9, ITPR3, SULT1C3, ORC1, VGLL3, AGBL1, MEIOC, GOSR2, SHC3, FOXD4, RANBP17, UPRT, GOLGA5, CHFR, FRK, CIT, HAO2, NMUR2, AQP9, POLR2G, SPMAP1, CACNB4, HINFP, TOPBP1, TPM3, CCDC93, LRRC3, BRDT, KCNQ4, FBXW7, SEC61G, ANKRD35, SRARP, DHX8, POLR3E, RNF113A, CCDC174, DHX38, C21orf58, CNTN2, ZER1, FFAR1, ARMH1, NXF1, TSLIG3C, HSPA9, PARD3, ENY2, MAP6D1, EHMT2, IFNL2, MCM3AP, RBMX2, CIAO3, EIF3A, GCM1, CHMP6, NUP107, KCNA2, CYP2C8, TRIM72, AKAP19, TMED10, CUL1, ALDH8A1, KRT8, PPP1R12A, IL1B, STAT3, CITED4, C1QB, MAGI1, GBP6, HSF4, ZBTB7B, TEX44, PCBD2, KLF5, KIDINS220, ZNF366, VPREB1, PCDHA12, TMEM202, TTC7A, P2RY12, PRDX3, CDC42EP5, SBF2, CAMTA1, GUCY1B1, LRRIQ4, SEC14L2, VCP, SKP1, PLCZ1, ELAPOR1, CDT1, SWAP70, ISCU, HSP90AA1, LMX1A, RASGEF1C, C11orf16, USP8, ACSS2, RIC3, RANBP9, CCNE1, KLHL11, KNL1, L3MBTL3, PPP1R1C, DNAJC10, SPOP, JUP, SPAG5, RTP2, FBXW11, IL17B, BANP, CDK2, CXCL13, TRAPPC11, HTR3C, ASIC5, PCDHGA12, PRR13, DCLRE1C, BPIFC, CPLX2, FES, AKTIP, C8B, SF3B6, PKMYT1, TMEM87B, KRT18, PSD2, PNOC, LTV1, BEND3, ADAM18, POLA2, DRC5, ALYREF, MAEA, EPB41L2, MCHR2, MCRS1, FAM167A, AKR1B1, ABCB8, NKX3-2, PDGFRL, RUNX3, CRIPTO, GFPT1, CDKN2C, PCDHB4, ECD, OTOP1, CTXN3, SLC25A2, SF3A2, BBS4, HGS, DHX58, CTR9, BNIP5, TPRG1, SYF2, MUC5B, SKP2, RMDN2, NPPC, C1QTNF8, EIF4A3, TEAD2, CPSF6, PCDHA3, BRPF3, WBP11, PHF5A, PRSS27, SPATC1L, DMRT3, PNPLA7, SYMPK, ATP5PB, ESS2, KLHL27, MEFV, CALHM5, NSA2, CHRNA2, AOC3, ADAR, ATP5PD, TBC1D24, ADAMTS2, NUP153, ACOX2, TMEM108, PRPF18, RBM15B, CKAP5, HMMR, PCDHA7, TMC5, CNOT3, POLR2E, GJA5, CCDC62, PAX8, MED4, ACOX3, MSMO1, WT1, H1-2, KIR2DL4, LCE3A, FUBP3, CXorf38, VPS4B, DDX39B, F12, MCF2L2, CD276, B3GNT5, PRELID3B, CACNA2D4, HTR1E, MAPKAPK3, TNP2, MELTF, PBX1, SLC9B1, MED27, PXN, POLE, FBXO24, SEC13, MEOX1, ASS1, ATP1A2, EEPD1, STARD7, FAM204A, ARF1, KRT27, ZPLD1, SLBP, CPLANE2, XPR1, INTS1, WDR26, USPL1, BARHL2, SGSM1, E2F3, SNX22, TFIP11, TMEM217, LAMP2, MALL, ERI1, UFD1, NUP98, NAPA, CRHR1, RFC1, KRTAP5-5, SOX14, RTF1, ZIC1, ATP10A, GLDN, TMOD2, ZNF660, LYPD6B, SPINK14, RRN3, U2AF1, NCSTN, MATN1, CDC26, CDH15, IL36B, PPP1R10, SGSM2, SLC36A1, MMADHC, AMER3, DCTN1, CDCA5, RMND5B, AHCTF1, ABHD2, ARMC12, PRPF8, DCST2, RANBP2, THOC7, AHSA1, GSG1, TRAPPC8, C1QA, LIN28A, MANF, DNAJC12, GPR25, CORO2A, PIGX, GPR160, ANGPTL2, PRSS54, FOXN3, AWAT2

Column: 41523_2024_624_MOESM3_ESM.xlsx-RNAi_-_DNA_assay-Unnamed_3
Genes (418): CGGBP1, PDC, ASCC3, TBC1D2B, TIMM44, CEMIP2, H2AC20, PELP1, ETFBKMT, SYNJ2BP, FBXO2, ZNF763, QRSL1, FAM161A, MCEMP1, ELL3, CPNE9, PPP1R21, MS4A2, OR4E2, DNAH8, PLPBP, GPCPD1, SHARPIN, LGR4, ANKRD65, PIEZO2, ZNF184, SPTB, HACL2, UGT2B7, PMPCB, CASKIN2, PRXL2C, OR2G6, SLC30A10, MMP1, GPM6A, UBR4, NOL7, NAA11, NCAM2, RPN2, NEXN, BTBD18, KLRD1, TRAPPC6B, SLC18B1, ZNF683, CUL7, CNDP2, SNRNP48, EXOSC3, TRAPPC12, NMI, GKN2, GPKOW, TEX55, DOCK8, HP1BP3, PLPPR5, GBF1, PTRHD1, ZNF281, TOMM40L, DALRD3, NDC1, DPP9, LRATD1, MICAL2, TEFM, ZNF446, NRDE2, DNAL1, SGSH, SPATA20, SLC30A4, PDZK1, SEC63, TCFL5, GLIPR2, GCLM, MED24, DPT, MNAT1, PELO, VPS13C, EPS8L2, SAMD9, RPL7L1, PLEKHS1, TRIAP1, PCDH10, SASH1, MYRFL, MED22, CCDC66, SIVA1, SLC35G2, TAS2R19, FBL, SPRR2E, MPV17L, ADIG, ZRANB1, CPPED1, C2orf15, ILF2, LARP4, ARL15, INTS9, RTN4RL2, ZNF410, CREB3L4, CRYBA4, HOXC6, TAF1B, TBC1D3, SYT10, H2BC8, AKR1A1, ARSJ, RNF43, BRIX1, ZNF654, LRRN4, MEGF10, DPH3, PPP4R3A, SHISA5, DDX19A, EIF4ENIF1, MINAR1, HEMK2, ZNF233, FAM174B, OSBPL6, C8orf34, DQX1, TIMM17A, LIMK2, DOK1, LIPJ, HAP1, MEIOC, ZDHHC22, CFAP126, SRFBP1, FRMD4B, PRR23E, APOC4, SCLT1, MSX1, FSCN1, API5, GSK3A, ANKRD13C, LYRM4, CAST, FAM53C, DAZAP1, ZNF319, TADA2B, ANO5, MYO3A, GARNL3, VEPH1, FTMT, GIGYF2, NDUFS1, PRAMEF1, LAS1L, TBXA2R, DNAJB13, CHRD, DNALI1, FAM3C, IGSF21, CCT5, SLC35F2, MYLK4, MB21D2, MYOZ1, SACK1H, NIFK, AACS, EMP3, TEDDM1, ITGA9, ARMCX2, RTRAF, CDA, TSPYL6, LYPD8, CRYGA, NMS, THBS3, CTNND2, RPL18A, NFS1, LARP1, NOP9, RPF2, PELI1, RUSC1, NOC2L, MYO19, ANGPTL2, LEPR, ISY1, SCN11A, IQCH, LRRC19, CPS1, SPATA31D4, ACYP1, TECR, ARL13A, ZNF622, TIPE3, NAPRT, DES, DDX3X, IPO4, TRAPPC2B, WASHC4, UTP6, NPM2, PCDHA5, NDRG2, EPB42, GATA1, IKBIP, FSD1, PHOSPHO2, FGFR1OP2, KRR1, DNAH7, PDE8B, ANP32E, AASDH, DYNLL1, F8, CILP2, CLDN7, ZFP42, MYSM1, SYT3, RBM26, CEP68, AMDHD2, RBL2, PIK3AP1, CUTA, CRYGB, SEC16B, CNGA1, SEC61B, CD96, CDK4, ALDH3B2, KIAA0232, GPRASP1, BLOC1S4, ICAM1, NUTM2D, ZC3H14, IDNK, EXOC4, DGCR8, LHX6, TSPYL4, LRRD1, NCAPD3, TMEM140, CLVS1, MYPOP, TSPYL2, ADORA3, IGFL2, OSTF1, FAM47E-STBD1, ANLN, ASTN1, FILIP1L, UPF1, SLITRK6, TANGO2, CRYGS, CDHR2, IBA57, NCF1, AFF3, FAM228B, PSMG2, TBCA, TRAF6, TSPAN4, ACTN3, LIN54, FAM107A, PPP2R3C, TRMT1L, HHATL, ORMDL2, CIZ1, ATXN7L2, SRARP, DNAJC11, HAUS6, LEFTY2, CNOT10, PIGM, PNMA6A, NSA2, TMEM121B, ABRAXAS1, BSDC1, NOL8, SP8, EFR3A, POLR1F, SCFD1, PCDH11X, BPIFC, ACAP2, SIGLEC15, STARD4, CHRDL1, DIO1, ITIH6, TMEM132B, C5orf46, CAMTA1, ZDHHC11, SLU7, NXNL2, NELFCD, POLR1A, AVL9, TMEM185A, PLEKHB2, CCDC148, PDPR, RLN2, PTGER4, PCMTD1, DYM, LRP2BP, ANKRD33, PON1, STC1, TMEM177, TMEM9, SPRYD4, UBA2, RBBP9, RPL26, TGFBI, KLC4, MIOS, NNAT, RHEX, ALOX12B, MAB21L1, CCND1, GIMAP2, SLC71A2, THAP9, SECISBP2L, CFAP95, ACSF3, TMIGD2, IFT88, HLA-DQA2, CIDEA, LRRC36, TRNAU1AP, COL6A6, ZNF280A, DLG5, ACBD3, TFAP4, FNDC4, ALKBH4, BTBD16, FBXL17, KYAT3, PRSS36, TBX5, DCHS1, DRAM1, KLF10, C1QTNF12, PROM1, SPATA3, ANAPC10, RFX7, CRISP3, KRTAP11-1, DSE, IL18RAP, FKTN, SEL1L, OSR1, VWA2, CDK6, PTPRU, LIX1, ZNF28, NPHP3, CCL11, POU4F2, FMO3, DCUN1D4, CD300A, TSACC, EVA1A

Column: 41523_2024_624_MOESM3_ESM.xlsx-RNAi_-_DNA_assay-Unnamed_9
Genes (540): ZFYVE16, LAIR2, DNPH1, TAFA4, ZFTA, SAG, URB1, VASP, FAM3D, RIIAD1, STIM1, PRXL2A, HMGN3, MAN1C1, TMX1, PDCL3, ORC1, CCNE1, FOCAD, OSBPL11, OR4D2, IL11RA, FAM162A, FAM13C, RFX8, IK, PLET1, IFNE, FAM180A, DCTPP1, IL17D, ESM1, ADAM28, RETREG3, PTRH2, OCSTAMP, CEP350, PLA2G15, PXMP4, DNAAF1, TFF2, VSIG10L, RPLP1, ENTPD4, VASH1, KXD1, AGPAT1, CCL23, INSIG1, TXN2, RSRP1, INHA, PIGC, NXPH4, MEAK7, MOB2, IGFLR1, VPS35L, ARSL, ZNF580, MAPKAP1, ANKUB1, CDK11B, LRRK2, GNMT, SMCO2, OR1D5, RASSF1, LYLDT1, PPFIA2, C5orf47, SNRPB, CD40LG, SLC18A1, VWA5B2, TEX264, ZNF608, PPP1R1C, CXCL17, SRRM5, KLLN, GPR34, RPL9, NUDCD1, ZCCHC24, AQP7, AIPL1, KAZALD1, MRPS18B, STBD1, GABRA3, PTPRH, RAD51, SYMPK, TRAF1, PAGR1, P2RY13, SERPING1, NUFIP1, RSRC2, LTA, CNR2, ADA2, PUSL1, GRXCR2, ZNF735, TIMCC, PLEKHD1, SLC25A36, EPHA5, PPIL6, ART5, SNRPA1, TMEM87B, TFDP1, CUL3, MSANTD1, BASP1, INSR, VWA5B1, ANKRD66, KRTAP4-8, GPR137, DOCK11, IAH1, AK3, ISX, MFSD1, MAP7, UBXN2B, TAGLN3, CLUL1, C6orf52, C1orf54, SF3B5, C1orf174, SELENON, CKS1B, MAML1, VPS54, CDK2, CREB5, ARL5A, OR2H1, RELA, GPRASP3, IGFN1, OSBPL10, KRTAP10-8, MYADM, TRIM39, DERL2, SF3B2, CCN3, BRINP3, ZBED11, AK8, FBRSL1, H4C2, ZNF391, PITPNM1, YRDC, ZNF37A, TMEM256, RRP1B, KLF6, ZBED8, SMIM20, ELAPOR2, RCAN3, MICALL1, ARHGEF26, LPAR5, XKR8, A2M, DYNC2LI1, BPIFB1, ZFYVE27, ADAMTS17, SNX11, LPCAT4, MTCL3, PAQR7, FUNDC2, ACD, RPSA2, RHNO1, ZNF592, ANAPC15, SNN, TLR2, SNRPD2, CKAP2, ADGRF4, TPSB2, GFOD2, RPL24, TRIM52, EBP, LAMC1, NHSL1, IL4, VTN, RTN3, FMC1-LUC7L2, UBAP2, PPP1R12C, LRTM3, PCNP, GPR149, TJAP1, DCUN1D5, SGTB, TULP1, USP39, SPINT3, CCNB1, SLC15A4, COG7, CYBRD1, SLC36A2, SPMIP7, OVOL2, SPATA31A6, TPD52, RASA1, NIT2, IQCF5, TOMM6, OR1J4, ITGB1, MYADML2, TAF9, HPF1, TMEM86A, PATL1, MRPL52, GNPDA2, EDC4, TCEAL5, HMGN5, ZMYM6, TSHR, PCDHB8, FAM13A, ARPP21, MIER2, TPCN1, ARHGDIA, TOLLIP, CCDC63, ADD2, KIZ, PRPS1, PRDM1, DNAJC16, PRAMEF6, CEP295, IL22, OR10G2, LCN12, IL13, DNAJB14, RPL10A, UMOD, CAPG, ISM2, INIP, PPP1R42, NDST1, HTN1, HMGXB3, CENPO, TIGD2, IGFBPL1, RETN, OR1D2, UGT2B17, RNASE10, FSAF1, IL4I1, APOL1, DENND4B, DIS3L, CDKL4, C15orf61, RNF151, OR52H1, LYZL6, NAT1, FAM171A2, SKP2, PRR14L, ZNHIT6, TMEM41B, PROS1, MBNL2, ANAPC4, MARCHF9, ADAT2, ATRAID, PRAMEF14, GLB1L2, OR4C3, CCNE2, TMEM233, RPS26, ACP3, PDCD2L, MYRIP, MSRB1, SPIRE1, BAGE, STAG2, STMN2, OR5L2, PAGE1, PIGH, SLC25A35, IL34, PLEKHO1, SPATA33, CIAPIN1, FBXO25, FAM50A, CDK5RAP2, NTMT1, ERMP1, GCHFR, BLOC1S2, TNFAIP2, TMEM150A, ZNF576, MYO6, COMMD8, C5orf34, FAM221A, INTS6L, TAFA5, OSBPL9, R3HCC1, APOE, SNCA, SELENOW, KLK13, FAM178B, MTMR6, LYG2, TNNI3, CDV3, E2F3, OR56B4, GRIP2, USP17L2, MZB1, ZNF276, YIPF5, MAF1, RPLP0, PLEKHM1, ITPRIP, FSTL5, LANCL1, FGF23, CSPP1, RTBDN, RBM5, TMEM106C, TOMM7, XPO7, VMA21, OR7D2, BCAN, THAP11, NEDD8, DUS1L, RHBDF1, RHBDL3, FAM3B, SFTA2, CABS1, PRSS16, NXT2, EIF3A, C5orf52, SART1, TAS2R1, HMGN1, ANKRD34C, CPA1, CDC7, UQCR11, PATE4, OXTR, GSTK1, TBL2, DCAF16, DZIP1, TSEN54, DKK3, THOC2, RNF180, SYCP1, OR8D2, MANEAL, MYCBPAP, ANKLE1, APOM, APOA4, GYPA, NPVF, PGA4, BCAP29, TARBP2, CCDC154, DNAH17, GABBR1, NDST2, OR5P2, WDR1, OLFM4, ASPM, EMC3, SPA17, HMCES, SYT14, GOLGA1, CDC6, ORMDL1, RAP1GAP, MRPL28, HSPA9, KNL1, MFAP2, MIDEAS, PRPS1L1, LTF, LRIT1, CHD4, HEMGN, SPAG5, BACE1, SH3GLB2, H1-4, DCAF6, NTPCR, NOL4L, ANG, FASTKD3, HGS, WSB2, RRP12, TRMT13, OR11A1, FBXL5, SLC61A1, TRAF5, NDUFAF3, SNU13, OR1E1, CPNE2, OR10AG1, ZNF880, BRD8, SCGB2A1, HEXIM2, TLR3, TOPAZ1, SETD6, DOLK, SGPP1, AP1AR, ZC3H15, PALM3, RPL23, MEX3B, OR2W3, WDR49, OR2B2, VCF1, AFTPH, SLC39A14, NUPR2, PSMD12, LTN1, OR51B4, TAS2R38, C16orf89, ADGRL2, BEGAIN, POPDC3, BUB1B, RPS13, ZDHHC4, PHF23, DEPDC1, ANP32D, ACO2, SUOX, OR7A5, PTGER2, TOMM20, MYO1G, RPL35A, TMA7, MARVELD3, HSBP1L1, ZNF727, IFI6, WASHC2A, FAAP24, NDFIP1, HACD2, CARD10, UBAP1L, SGCD, MRM3, TRIML2, MAIP1, MAN1A2, ASIC1, RTF1, RPL18, OR8D1, SPX, PRSS1, DTNA, AZU1, FGL1, GREM1, ANKRD13D, ARSK, B3GALNT1, GLYATL3, LDAH, COX7A2, FAM20B, MOV10, FASLG, ZBBX

Column: 41523_2024_624_MOESM3_ESM.xlsx-CRISPR_-_metabolic_assay-Unnamed_3
Genes (479): APBA3, WDR44, BLOC1S2, KCNQ1, ESD, FGFBP1, RPL8, DOK6, SMC4, VSTM2L, DENND5A, NRL, ZNF471, MAD2L2, GZF1, CINP, DMRTA2, RBPJL, WDR77, CFAP298, IL17B, NUDT12, PCDHGC5, C5orf15, COL9A3, COX5B, SREK1, UVSSA, ATP8B3, VPS13C, HNRNPF, GPRIN2, SAMD11, ARMCX4, GPR180, C12orf60, HS6ST3, DOK2, CIDEB, CFAP61, HSPB3, OSGEP, ACIN1, EVA1C, ESPL1, STAU1, PPP2R3A, RFC3, PRKRIP1, GRAMD2B, GUSB, WDR89, MRPS6, PET117, UCMA, OSBPL11, DCAF6, MDM4, RETREG1, NAA16, FGF22, MYO5C, TMC2, COA8, JADE1, SLC20A1, SIGLEC12, EP300, ATP13A1, TMEM18, UBFD1, INSM2, VCPKMT, MTERF4, C4orf46, SETD9, BCAS4, TGM1, HRH3, KLHL38, MMGT1, COMMD7, ABLIM3, FGF2, MMAA, VAPB, CDS2, HEMK2, TOP3A, ATP5PF, NECAB3, BRMS1L, ACADSB, SLC10A6, MSRB2, SLC66A2, DUT, GRPEL1, NDUFA2, RFXAP, DCLRE1B, SNCB, FBXW2, ZNF396, IGSF5, TUBAL3, FZD6, CNBD2, LRRC74A, GSS, FBXO4, KRTAP22-2, RAD1, REXO2, PDGFRB, TMOD3, CDKL4, CDIN1, ADAMTS1, CD28, MCAT, CEP170, AKT1, NDUFAF5, DEFB125, HAO1, VMA12, CEP63, PFDN4, PRUNE2, DHRS9, NFX1, RAD21L1, MCM5, NOP16, TSFM, CST9, CPSF4L, CHORDC1, KRTAP25-1, SLC32A1, RCAN1, SPATA25, CDAN1, SIRPB1, CMPK1, EMC9, DUS1L, C7orf57, C11orf58, FBXO8, SAP30BP, CHMP5, COX6C, SHANK1, POLN, CDCA3, STAM, PGLS, LPIN3, NEBL, CSTF1, MIPEP, RPS29, FREM1, COX11, BEND2, RPL34, EEF1AKMT2, USP16, ARL14, STMN3, THOC6, PCNT, CDADC1, FBXO25, MAX, POP5, MZB1, B4GALT7, CTCFL, SAE1, UBE2E1, BCL2L2, BPIFB3, LTB4R, ABCG1, RPUSD3, ATP9A, HCK, SPICE1, MACROH2A1, IRF1, COMMD3, C14orf119, RNF138, DRAM1, ABHD12, FDXR, ANXA10, RPGRIP1, CCDC127, CDKL5, SNRNP25, WDR24, TMEM128, DEK, RPL19, MRPS23, SYCP2, PRDM15, LRR1, THOC3, MYOM2, MYBL2, CEP55, ZNF672, CHMP4A, CCDC179, POFUT2, ZNF675, SNX16, LZTS3, CST3, SLC2A10, CEP43, MEF2C, NDUFB4, SRD5A1, ZBTB35, B3GALT6, ZFAND4, SERP2, PRPF38B, REC8, CCNH, KCNQ2, PPP1R21, MNT, PROKR2, CEP295, TMEM154, PDXK, SLC35B2, CPSF1, KLHL1, AVL9, REV3L, TASP1, DIDO1, MRPL3, DUOX2, CEP250, WFDC13, PJA2, CHCHD3, MRPL33, PFN1, ZNF521, TADA3, TRIP11, CCDC9B, RRP1B, BMP7, SETBP1, SDC4, ULBP1, TM9SF1, TBX3, H3-3A, TYRO3, SLC23A2, BPIFB4, PROSER1, CHRNA4, FAM209B, NNAT, UCKL1, TAF1C, COQ10B, PATE2, AHCY, MRPL14, CASS4, WFDC10A, CDC37, PGAP1, PRAG1, DDX27, CSTF3, CSGALNACT2, SYNC, NUDT15, PRMT5, HSD17B10, XKR6, ITPR1, SCRN3, RAB5IF, MYLK2, MAP3K7CL, NCOA3, POFUT1, FHDC1, DEFB124, RNASE10, FRYL, EID1, MAPRE1, CLGN, DHPS, ZSWIM1, SLC12A5, ARL16, KIF3B, MIS18BP1, GYPE, LECT2, MRPL53, PSME2, RABIF, VPS39, IRF9, MAP4K3, ITCH, BORCS8, MRPL39, EFCAB11, TTF2, RAE1, KRTAP20-2, CDC42BPA, KRR1, PKNOX1, ZNF474, IL10RB, DNAJC5, DIRAS2, GPR65, MRPL4, SLC75A1, TEDC2, EIF2B4, LAMB3, SLC9D1, CLUL1, PPIH, RBL1, WFDC3, CAB39, GALNTL6, ARMC7, CCND2, FCER1G, ADCY4, MMP9, PDCD6IP, SH3TC1, UQCC1, KIF5B, PCK1, KIAA1191, NMNAT1, CCR8, PTH2R, ACADM, RAD9A, PNP, PCSK4, FAM3B, XRCC3, ALG13, MICOS10, ACP4, CCDC22, KCNS1, HERC6, TBC1D5, TREML1, HELQ, KLK14, NEK3, WASHC5, LBP, CFAP299, MRPL12, CMC2, CNTFR, IER3IP1, ADA, CNIH1, PPP1R16B, ORAI3, VPS33A, LDLRAP1, CDH24, BIK, TCF4, CMTM5, LTN1, GATA2, DSE, CLDN17, KCTD16, PIGU, CABLES2, CSRP2, CWF19L2, MCL1, CC2D2B, SRSF11, KIF16B, RSRC2, H2AZ1, SIGLEC10, CSNK1A1L, RMI1, VPS41, C20orf141, TBC1D9B, RPN2, FOXO1, H2BC14, RAB17, C1QL3, FASTKD5, CLDND2, CTSA, SERPINA4, SLC13A3, VPS29, CEP135, SCO1, OSBPL9, DHRS1, SLC25A15, BLCAP, ADISSP, VMA22, OTUD5, CLIP1, ALKBH4, SLC17A9, ZNF616, THTPA, OGFOD1, SLC39A9, HABP2, THUMPD1, AGL, QSOX1, CCDC91, EIF2AK2, ZNF280A, PGAP2, TTI1, STX16, USP33, TTLL3, SLC7A7, CD40, TBCA, HSD17B13, XTBD1, ASXL1, CST11, NDST1, EYA2, MRPS26, METTL17, SPMIP10, ATL2, PEDS1, OGFOD2, DCAF11, TRAPPC10, TRIB3, AP1M2, RNASE1

Column: 41523_2024_624_MOESM3_ESM.xlsx-CRISPR_-_metabolic_assay-Unnamed_9
Genes (520): SLAIN1, H4C7, GBP4, PCDHGB2, KLHL36, COPB2, RWDD1, SLC9B1, BRAP, FAM3C, RAB1A, VSX2, STEAP1, CRIPTO, ELMO3, ZFX, CXADR, PRPF4, LDHA, H3C11, B3GNT8, CCDC85A, CALCA, KLF3, ARHGAP27, KSR2, SLC20A2, COL1A1, GOLGA8N, ZFP91, LRRC15, DNAJC5G, CSNK2A2, LMAN1, SCG2, IL36A, CHST5, C11orf87, UBAP1, GLYAT, PPP1R12A, GUCA1C, JRKL, GHRL, XPO1, SLC35G2, AP1S3, GLOD5, KRT79, AURKC, MYO1G, JUP, TMEM223, FIBP, NACA, RANBP10, NUP50, MYO7B, CD19, ORMDL2, ST3GAL2, HMBOX1, IVL, DDX3X, PDK3, KIF13A, KRT83, GFPT1, SUMO4, TASL, MYF6, RGS17, SPRYD3, ADAM20, PGR, PEX11A, VCAN, LRRK2, SLC16A6, BHLHA15, CKAP5, H3C7, PPP1CA, PCDH11X, PRPF8, TNRC18, SMPD4, UBD, WT1, WTIP, DTNBP1, C1orf141, TLR9, STIP1, ILK, CIZ1, KLHDC8B, KANSL1, ALS2CL, DCAKD, DPEP2, CPLX2, OTOS, HDX, BOC, FOSL1, MAP3K13, RAPGEF5, DYNC2I2, GNL3L, COL4A6, JUNB, TMEM231, WTAP, POMP, COPA, USPL1, KIF17, RIMS1, DNAI7, XAGE2, ACTA1, RAP1B, PYCR3, SOST, LRRC7, ANKRD28, TEAD1, ZFAND2A, POC5, RNF133, ALG11, TBCCD1, SLK, IDH3A, IZUMO3, ADCY6, BHLHE22, CD151, DOCK5, NAPA, PSMB7, PPP1R42, ITGA3, CEACAM8, STAC3, PSMA5, NCSTN, TNS3, CATSPERH, FKBP11, GBF1, PYURF, DPYSL5, SF3B6, CALCOCO1, TSPAN31, GDPD2, MAPK8IP1, NR1D1, C11orf71, HSP90AA1, SHC3, CLCN2, MEOX1, DUSP6, BMAL1, PKN2, GON4L, NYAP2, PHAX, ARHGAP29, CCDC182, SBDS, MOB4, NFASC, DYNC1LI2, RNF43, BMP6, ARHGEF35, RRM1, C2CD5, ZNF552, TBC1D10C, TSPOAP1, CDC37L1, PEX1, MFF, PLCE1, SNTN, OOEP, PSMA2, SNW1, LYZL4, TP53BP2, FMR1NB, VPS4A, RASAL1, SKA3, CALHM5, B9D2, TCEAL8, DDIT3, FOXI2, CYB5R4, ENDOG, ZNF404, RABL2A, ISCU, NPPC, PDCL3, ZKSCAN3, POU2AF3, CMTM3, RAPGEF1, CFAP68, DNAJC17, DNAAF6, TBC1D8B, ANKRD13A, ZNF354C, RNF4, STK10, POTEI, CDK20, KRTAP1-1, BBS12, PRR13, EZR, SHMT2, ITGA7, RINL, CCDC25, GSTA3, NRM, JAML, ZNF273, ANKRD26, PDK2, KIF4A, KRT6B, CDK2, CDC42EP2, CES5A, ST6GAL2, SLC4A3, EML3, NT5C3B, DUSP7, TGFBR3, CAPN1, USP37, UBXN1, TMEM138, BRDT, SERPINB9, WBP1, OPA1, ARID3A, PAGE2, EFL1, SPANXN3, GALNT11, SEC61G, IFTAP, POLA2, ANO5, SP6, SDSL, H4C6, SCAF1, MUC21, SKA2, RAB40A, C9orf50, NEGR1, PSMD3, PIP4K2C, BARX1, HORMAD1, RNASEL, MPRIP, MAGEE2, TICRR, LILRA4, CXCL5, FAM222A, RGL2, CLPSL1, ANKIB1, FAM193A, NUP35, TUBB4B, PREPL, CXorf65, PCNX3, H2BW2, MED27, CXorf58, KRT18, CYP2C8, SHC1, SOX3, E2F1, KCTD21, RPRML, CASR, RFPL4B, WDR26, HSD3B2, EPHA10, PSMD13, CPB1, HSF5, C12orf42, EHMT2, ACY3, PRB2, NPY, DACT3, MYRF, BCKDK, BACH2, ADTRP, LSM8, HLA-DQA2, GPR160, PSMA6, DDX47, PLXNB1, GTF2A1L, RBMS2, SART3, PHF6, TNFSF9, MED31, TAF2, ZMPSTE24, FOLR2, ARC, SEMA3A, CCT3, TMPRSS12, RND1, POU2AF1, POLR2G, ZNF358, F9, NRBP1, MAGI3, SLC60A1, THUMPD2, TMEM151A, PPP4R3B, TBC1D10B, CDC42, DNAJC27, SLC6A5, NYX, COL10A1, SRPX, KIF18A, EIF3A, RAB5B, MORF4L2, MOGAT2, CAMKV, VCP, SKP2, USP34, ZER1, ROM1, DPP8, CENPE, MAMLD1, CCNE1, SYT9, HMGCR, BHLHE41, S100A7, FCSK, TMEM141, SAXO4, FAM216A, RPS16, SNORC, AHNAK, CFHR4, INTS8, UNC119B, KRT15, C2CD3, EFHB, C11orf24, C6orf15, RHBDF2, TRIM50, PTPRK, ACOX1, PKN3, SET, SLC22A9, NXPE4, NANOGNB, ST6GALNAC6, OVOL1, SKA1, H1-3, IGF2R, H4C2, IFT80, HELB, IFNA2, KRTAP9-6, PPP1R1A, GLI1, SGO1, STAT3, DIPK2B, CFC1, CNTN2, B3GALNT2, CFAP90, HAP1, FDCSP, PAAF1, CACNA2D2, NEK4, ATF6B, TRIM72, GNPTAB, CCHCR1, SPATS2L, SMIM10, PSMD11, INTS4, NCKAP5L, KCNK7, SLC1A1, EIF4B, RPL17, GRAMD1B, BEST1, CPN1, H1-6, DGCR6L, KRAS, MAP2K5, CPPED1, CACNG6, ITGAX, ANGPTL5, CCL16, SNX15, B3GALNT1, BTN3A2, PKD2L1, C6orf52, YPEL5, AMMECR1L, CCDC15, RHOXF2B, WEE1, CDH1, GRK2, LGALS14, PRP4K, SNRK, NSF, PLXNB3, JARID2, KRTAP4-12, ZNF662, ZSCAN18, PLEKHA4, NUDT11, LAIR1, TTC9B, AOC3, SMURF2, INHA, ZNF219, PLEKHA1, TXNDC15, POLR3B, HSP90B1, PSMA1, MCCD1, ABHD13, CACNA1A, TSC1, SPINT2, NUP62, H1-2, VIL1, UBIAD1, SPATA12, CNN2, GLRB, POLR3F, PCDH19, DYRK2, GTF2B, POLR2F, MSI1, DNTT, PSMA4, RUVBL2, FGF3, KRT20, COQ8B, SEC61A1, RPAP2, CSE1L, RAB3IP, TMA7, CENPL, PSMB2, TBX21, LRRC37A3
